Gene lists read by software from the paper's tables and supplementary files (Rummagene). Names were converted to human gene symbols, whatever the organism studied; row order is not kept.

Genes (23): ALDH1A1 ALOX5 BCL2 CA1 CDC25B CTNNB1 DPP4 IL6 LTA4H MMP8 NOS3 NQO2 PTEN PTGS2 PTPN1 REN RRM1 SHMT2 SRC TNF TOP2A TXNRD1 VEGFA
Column: nutrients-16-00965.nxml-Table_1-Gene_Name

Genes (96): AFP AKR7A3 AKT1 ALB ANXA5 ARID1A ATP12A ATP4A ATP4B BCL2 BRCA1 BRCA2 CAGE1 CASP3 CASP9 CCND1 CCNE1 CD274 CD4 CD44 CD8A CDH1 CDH2 CDX2 CEACAM5 CIP2A CLDN18 COL5A2 CT83 CTLA4 CTNNA1 CTNNB1 EGFR ERBB2 ERBB3 EZH2 FGFR2 FNDC1 FNDC7 FNDC8 FTO GAST GLT8D2 GPR176 GPX4 HAVCR2 HIF1A HRAS IL6 KDR KIT KRAS KRT7 LAG3 LGR5 LIPT1 LRP1B LRRD1 MAGEA11 MAP6 METTL3 MLH1 MMP2 MMP9 MSH2 MSH6 MTUS1 MTUS2 MUC5AC MUC6 MYC NOTCH1 OLFML2B PDCD1 PIK3CA PLOD2 PMS2 PSCA PTEN RNF180 RUNDC3A S100A8 SALL4 SLC7A11 SNAI1 SOX2 SRC STAT3 TFF2 TNF TP53 TRIM49C VSIG1 YAP1 YTHDF1 ZNF705A
Column: nutrients-16-00965.nxml-Table_2-Gene_Name

Paper: PMC11013299
